Paper: PMC6520946
Gene lists read by software from the paper's tables and supplementary files (Rummagene). Names were converted to human gene symbols, whatever the organism studied; row order is not kept.

Column: cancers-11-00495.nxml--Primer
Genes (5): SLC15A2 ABCG2 SLC6A6 SLC15A1 ABCB6

Column: cancers-11-00495.nxml--Primer_1
Genes (6): FECH HMOX1 HMBS UROD UROS CPOX
